Gene lists read by software from the paper's tables and supplementary files (Rummagene). Names were converted to human gene symbols, whatever the organism studied; row order is not kept.

Genes (5): CTNNB1, ETV5, IDH2, MYC, PTEN
Column: sj-docx-1-tam-10.1177_17588359251324900.docx-0-ABL1

Genes (5): DDR2, FBXW7, JAK1, MYCN, RAF1
Column: sj-docx-1-tam-10.1177_17588359251324900.docx-0-AKT1

Genes (5): EGFR, FGFR1, JAK2, NOTCH1, RB1
Column: sj-docx-1-tam-10.1177_17588359251324900.docx-0-AKT3

Genes (5): ERBB2, FGFR2, JAK3, NRAS, RET
Column: sj-docx-1-tam-10.1177_17588359251324900.docx-0-ALK

Genes (5): ERBB3, FGFR3, KIT, NTRK1, ROS1
Column: sj-docx-1-tam-10.1177_17588359251324900.docx-0-AR

Genes (5): ERBB4, FGFR4, KRAS, NTRK2, SMAD4
Column: sj-docx-1-tam-10.1177_17588359251324900.docx-0-AXL

Genes (5): ERG, GNA11, MAP2K1, NTRK3, SMO
Column: sj-docx-1-tam-10.1177_17588359251324900.docx-0-BRAF

Genes (5): ETV1, GNAQ, MAP2K2, PDGFRA, STK11
Column: sj-docx-1-tam-10.1177_17588359251324900.docx-0-CCND1

Genes (5): ESR1, HRAS, MET, PIK3CA, TP53
Column: sj-docx-1-tam-10.1177_17588359251324900.docx-0-CDK4

Genes (5): ETV4, IDH1, MTOR, PPARG, UGT1A1
Column: sj-docx-1-tam-10.1177_17588359251324900.docx-0-CDK6

Paper: PMC12032454
